Source: Rummagene, which extracts columns of genes from supplementary tables. Genes are given as human symbols even where the study used another organism, and not in the table's order.

Genes (6): ABL1, GAB2, NF1, PTPN1, SOS1, SPRED2
Column: 41467_2025_56747_MOESM1_ESM.pdf-8-Unnamed_0; 41467_2025_56747_MOESM3_ESM.xlsx-U6-g1-g2_gRNA-Gene_name; 41467_2025_56747_MOESM3_ESM.xlsx-U6-g1-U6-g2_gRNA-Gene_name; 41467_2025_56747_MOESM3_ESM.xlsx-U6-a1-U6-a2_Array-Gene_name; 41467_2025_56747_MOESM3_ESM.xlsx-Cas9-Gene_name; and 7 more

Paper: PMC11828948
